Paper: PMC7596219
Source: Rummagene, which extracts columns of genes from supplementary tables. Genes are given as human symbols even where the study used another organism, and not in the table's order.

Column: fvets-07-574434.nxml--Antigen
Caption: The mAbs used in the present study are listed in **Table 1**  Multicolor flow cytometric combinations used in this studyCD8CD4δ chainCD3CD25ACT16CD335CD209CD14CD21WC1-N2
Genes (6): CD14, CD209, CD4, CD8A, CR2, NCR1
